Paper: PMC13716633
Source: Rummagene, which extracts columns of genes from supplementary tables. Genes are given as human symbols even where the study used another organism, and not in the table's order.

Column: Table2.xlsx-TableS1-marker
Genes (11): CD27 IL3RA CD38 CD86 B3GAT1 FCGR3B NCAM1 CD19 CD14 CD8A CD4

Column: Table2.xlsx-TableS6-marker
Genes (7): CXCR3 CXCL10 CXCL9 CD86 CCL2 B3GAT1 CCR2
